Gene lists read by software from the paper's tables and supplementary files (Rummagene). Names were converted to human gene symbols, whatever the organism studied; row order is not kept.

Genes (30): IL33R IL33 LIF PTGS2 TGFB3 MEDAG APOD SPARCL1 SERPINF1 MMP1 IL11 MFAP4 C7 IL6 NT5E MGP EDNRB MMP3 SPON1 IL13RA2 SFRP4 DPT SLC16A6 IL24 OGN GPC3 MMP10 PI15 VCAN INHBA
Column: Table2.XLSX-Sheet1-Supplementary_Table_2_The_hub_genes_in_yellow_module
Caption: Click here for additional data file

Genes (18): SPARCL1 GPC3 DPT LIF IL6 IL33 IL11 MMP3 IL24 INHBA OGN IL33R MMP10 APOD MEDAG NT5E IL13RA2 MMP1
Column: Table3.XLSX-Sheet1-Supplementary_Table_3_The_PPI_network_stats_of_hub_genes
Caption: Click here for additional data file

Genes (16): SPARCL1 MMP3 MMP10 IL24 LIF VCAN IL13RA2 OGN PI15 MFAP4 TGFB3 PTGS2 MMP1 NT5E IL6 IL33
Column: Table3.XLSX-Sheet1-Unnamed_1
Caption: Click here for additional data file

Paper: PMC8419433
